Source: Rummagene, which extracts columns of genes from supplementary tables. Genes are given as human symbols even where the study used another organism, and not in the table's order.

Genes (15): UGT1A5 SERPINC1 CDON EIF4E3 NETO2 MRPL2 CDCA4 USP17L2 NEUROG1 EXOSC8 AMY1B PPP1R3A NAA16 TTLL2 EID1
Column: NIHMS1607577-supplement-2.xlsx-Supplementary_Table_5f_TCGA_Del-Unnamed_89
Caption: Kampala. Of these, 118 comprised our discovery cohort and 89 comprised our extension cohort (**Supplementary Tables 1**)

Genes (17): TEX19 LONP2 CYP39A1 CCDC134 UGT1A9 PAXBP1 SIDT2 NRDE2 FAM120B XKR5 SPATA12 AMY1C FNDC3A ATF3 PRKAR2B HYPK RNASEH2B
Column: NIHMS1607577-supplement-2.xlsx-Supplementary_Table_5f_TCGA_Del-Unnamed_90
Caption: Kampala. Of these, 118 comprised our discovery cohort and 89 comprised our extension cohort (**Supplementary Tables 1**)

Genes (15): PDS5B ATG2B VGLL3 TMEM87A RERE AMY2A UGT1A4 TRAPPC4 DHRS12 RAB23 ADM2 PAM PRSS1 NLRC5 FNDC1
Column: NIHMS1607577-supplement-2.xlsx-Supplementary_Table_5f_TCGA_Del-Unnamed_91
Caption: Kampala. Of these, 118 comprised our discovery cohort and 89 comprised our extension cohort (**Supplementary Tables 1**)

Genes (14): PRSS2 PCSK1 CLIC5 UBR7 SCUBE1 DRC7 SPA17 RUBCNL RPAP1 AMY2B UGT1A1 VWA8 LRP11 ATP1A1
Column: NIHMS1607577-supplement-2.xlsx-Supplementary_Table_5f_TCGA_Del-Unnamed_92
Caption: Kampala. Of these, 118 comprised our discovery cohort and 89 comprised our extension cohort (**Supplementary Tables 1**)

Genes (15): FXYD6 ATP1A2 SERAC1 TRABD UGT1A3 CAPNS2 CYYR1 ZC3H13 PROSER1 APCS RELN TAFA1 PDE4D TREM2 PYGO1
Column: NIHMS1607577-supplement-2.xlsx-Supplementary_Table_5f_TCGA_Del-Unnamed_93
Caption: Kampala. Of these, 118 comprised our discovery cohort and 89 comprised our extension cohort (**Supplementary Tables 1**)

Genes (17): PPP4R3A APOA2 DEFB103A ATP1A4 SIAE SPART OLIG1 BLOC1S6 PID1 TREM1 PPIL4 CDADC1 PSMC2 PGGT1B STX19 MT4 PNPLA3
Column: NIHMS1607577-supplement-2.xlsx-Supplementary_Table_5f_TCGA_Del-Unnamed_94
Caption: Kampala. Of these, 118 comprised our discovery cohort and 89 comprised our extension cohort (**Supplementary Tables 1**)

Genes (15): SELENOO PIK3R1 FOXB1 TAS2R38 ATP1B1 OR4F21 HMGCLL1 BTBD7 ATG16L1 LRCH1 PDE10A ROBO4 GPT2 FASLG CAB39L
Column: NIHMS1607577-supplement-2.xlsx-Supplementary_Table_5f_TCGA_Del-Unnamed_95
Caption: Kampala. Of these, 118 comprised our discovery cohort and 89 comprised our extension cohort (**Supplementary Tables 1**)

Genes (15): USP40 PTN TDP1 GTPBP2 CCDC70 FOXRED1 L3MBTL2 ARF1 SYTL3 KRTAP13-1 PITX1 MTUS2 RPUSD2 ABCC11 ATP2B4
Column: NIHMS1607577-supplement-2.xlsx-Supplementary_Table_5f_TCGA_Del-Unnamed_96
Caption: Kampala. Of these, 118 comprised our discovery cohort and 89 comprised our extension cohort (**Supplementary Tables 1**)

Genes (14): TCP10L SACS CENPQ PTPRN2 SFT2D1 TUBGCP4 SCN3B COG3 RHOC ATP5PB HDAC10 ZNF839 HJURP NKD1
Column: NIHMS1607577-supplement-2.xlsx-Supplementary_Table_5f_TCGA_Del-Unnamed_97
Caption: Kampala. Of these, 118 comprised our discovery cohort and 89 comprised our extension cohort (**Supplementary Tables 1**)

Genes (16): VPS11 RTL6 FAM90A7 MRPS18A ARNT INTS6 SPATA7 CHODL GINM1 SETDB2 HES6 SCG3 ATP6V0B RSPRY1 PPIC PTPRZ1
Column: NIHMS1607577-supplement-2.xlsx-Supplementary_Table_5f_TCGA_Del-Unnamed_98
Caption: Kampala. Of these, 118 comprised our discovery cohort and 89 comprised our extension cohort (**Supplementary Tables 1**)

Genes (16): MRPS10 ASTN1 MYLK3 LATS2 GXYLT2 FAM90A8 RARRES2 CRTAM PPP2CA KATNAL1 AVPR1B TMOD3 TAGAP DOCK10 POLDIP3 KCNK13
Column: NIHMS1607577-supplement-2.xlsx-Supplementary_Table_5f_TCGA_Del-Unnamed_99
Caption: Kampala. Of these, 118 comprised our discovery cohort and 89 comprised our extension cohort (**Supplementary Tables 1**)

Genes (15): CKAP2 FAM90A18 LIPI RAD17 SERPINC1 TMPRSS4 LRRC1 TMOD2 PHF5A C14orf132 STXBP5 KBTBD7 ADGRB2 RHEB CCDC102A
Column: NIHMS1607577-supplement-2.xlsx-Supplementary_Table_5f_TCGA_Del-Unnamed_100
Caption: Kampala. Of these, 118 comprised our discovery cohort and 89 comprised our extension cohort (**Supplementary Tables 1**)

Genes (16): NUFIP1 IFT46 DDX24 ABCC12 BCL9 EHD4 PACRG MFF SHISAL1 ZNF717 RASA1 SHH EBPL FAM90A9 ATF3 TMEM63B
Column: NIHMS1607577-supplement-2.xlsx-Supplementary_Table_5f_TCGA_Del-Unnamed_101
Caption: Kampala. Of these, 118 comprised our discovery cohort and 89 comprised our extension cohort (**Supplementary Tables 1**)

Genes (14): SAYSD1 SLC4A2 ACKR3 UNC79 MEDAG RAET1E RASGRF2 C16orf78 FAM90A10 PRDM10 DUOX2 RERE SHANK3 BGLAP
Column: NIHMS1607577-supplement-2.xlsx-Supplementary_Table_5f_TCGA_Del-Unnamed_102
Caption: Kampala. Of these, 118 comprised our discovery cohort and 89 comprised our extension cohort (**Supplementary Tables 1**)

Genes (14): MYEF2 DSCAML1 TUBGCP6 FRG2C ATP1A1 RPS23 NBEA BEGAIN BMP8B SLC13A1 RNPEPL1 TRERF1 CNKSR3 KBTBD6
Column: NIHMS1607577-supplement-2.xlsx-Supplementary_Table_5f_TCGA_Del-Unnamed_103
Caption: Kampala. Of these, 118 comprised our discovery cohort and 89 comprised our extension cohort (**Supplementary Tables 1**)

Genes (13): LRFN2 SMARCD3 SNX20 WDFY1 RAET1L PPP4R4 PCDH17 NDUFAF1 STARD13 BRDT ATP1A2 GRAMD1B SKP1
Column: NIHMS1607577-supplement-2.xlsx-Supplementary_Table_5f_TCGA_Del-Unnamed_104
Caption: Kampala. Of these, 118 comprised our discovery cohort and 89 comprised our extension cohort (**Supplementary Tables 1**)

Genes (15): PNLDC1 RGCC KRTAP15-1 LMF2 AARS2 N4BP2L1 ATP1A4 RSL24D1 C1QA MOAP1 SMO DEFB107B PKNOX2 SLC12A2 NYAP2
Column: NIHMS1607577-supplement-2.xlsx-Supplementary_Table_5f_TCGA_Del-Unnamed_105
Caption: Kampala. Of these, 118 comprised our discovery cohort and 89 comprised our extension cohort (**Supplementary Tables 1**)

Genes (13): GAL3ST2 XPO5 TP53AIP1 C1QB SLC22A4 NUSAP1 SPAM1 CPNE2 MED4 DEFB104B ATP1B1 SMDT1 EPSTI1
Column: NIHMS1607577-supplement-2.xlsx-Supplementary_Table_5f_TCGA_Del-Unnamed_106
Caption: Kampala. Of these, 118 comprised our discovery cohort and 89 comprised our extension cohort (**Supplementary Tables 1**)

Genes (14): AKR1D1 DNAJC15 SLC22A5 DEFB106B C1QC SPTBN5 RAB17 ABCG4 DACT2 KIAA1586 ARL11 ATP2B4 INF2 ADGRG5
Column: NIHMS1607577-supplement-2.xlsx-Supplementary_Table_5f_TCGA_Del-Unnamed_107
Caption: Kampala. Of these, 118 comprised our discovery cohort and 89 comprised our extension cohort (**Supplementary Tables 1**)

Genes (14): DEFB105B C4BPA ENPP5 ATP5PB PRSS54 ROBO3 ALG5 WDFY2 BCL11B C6orf118 CTDSPL2 SRPK2 SMN1 COPS7B
Column: NIHMS1607577-supplement-2.xlsx-Supplementary_Table_5f_TCGA_Del-Unnamed_108
Caption: Kampala. Of these, 118 comprised our discovery cohort and 89 comprised our extension cohort (**Supplementary Tables 1**)

Genes (14): C4BPB RNF26 KRTAP13-4 MRPL44 SSBP1 PHF21B VPS36 SMN2 ATP6V0B DEFB135 OTUB2 CES5A DUOX1 ELOVL5
Column: NIHMS1607577-supplement-2.xlsx-Supplementary_Table_5f_TCGA_Del-Unnamed_109
Caption: Kampala. Of these, 118 comprised our discovery cohort and 89 comprised our extension cohort (**Supplementary Tables 1**)

Genes (15): KLHDC7B TRPM8 ZFYVE21 POLR1D SYPL1 WDR27 ZFAND3 SIRAL1 DLL4 DEFB136 POTED SNX2 C8A AVPR1B ADGRG3
Column: NIHMS1607577-supplement-2.xlsx-Supplementary_Table_5f_TCGA_Del-Unnamed_110
Caption: Kampala. Of these, 118 comprised our discovery cohort and 89 comprised our extension cohort (**Supplementary Tables 1**)

Genes (14): INO80 MRPL14 CRYL1 CSNK1A1L MLPH C8B SPOCK1 KRTAP7-1 CNEP1R1 ADGRB2 TAF6 TNFRSF13C NLRX1 DEFB134
Column: NIHMS1607577-supplement-2.xlsx-Supplementary_Table_5f_TCGA_Del-Unnamed_111
Caption: Kampala. Of these, 118 comprised our discovery cohort and 89 comprised our extension cohort (**Supplementary Tables 1**)

Genes (15): TBXAS1 PHF11 DRC11 CHADL SRP19 CA6 PRR18 DEFB109B MSANTD2 KRTAP8-1 DLK2 RXFP2 BCL9 MINDY2 WDR25
Column: NIHMS1607577-supplement-2.xlsx-Supplementary_Table_5f_TCGA_Del-Unnamed_112
Caption: Kampala. Of these, 118 comprised our discovery cohort and 89 comprised our extension cohort (**Supplementary Tables 1**)

Genes (14): TEX26 CLMP RNF111 TREML2 CACNA1E TFR2 FAM124B TAF9 SYNE3 ZC3H12D BGLAP KRTAP11-1 MEI1 POMP
Column: NIHMS1607577-supplement-2.xlsx-Supplementary_Table_5f_TCGA_Del-Unnamed_113
Caption: Kampala. Of these, 118 comprised our discovery cohort and 89 comprised our extension cohort (**Supplementary Tables 1**)

Genes (15): NUP43 CLMN ZNF280D BMP8B KRTAP19-1 TBCA NHERF4 TM4SF20 COL21A1 PRR20A UFM1 TRIP6 PHETA2 FAM90A14 CACNA1S
Column: NIHMS1607577-supplement-2.xlsx-Supplementary_Table_5f_TCGA_Del-Unnamed_114
Caption: Kampala. Of these, 118 comprised our discovery cohort and 89 comprised our extension cohort (**Supplementary Tables 1**)

Genes (16): SPMIP8 NFAM1 UBE2H FAM216B CAPN2 MAB21L4 CATSPERB JHY RAET1G FAM86B2 ATP8A2 KRTAP13-2 TFAP2D TCF7 BRDT TRPM7
Column: NIHMS1607577-supplement-2.xlsx-Supplementary_Table_5f_TCGA_Del-Unnamed_115
Caption: Kampala. Of these, 118 comprised our discovery cohort and 89 comprised our extension cohort (**Supplementary Tables 1**)

Genes (15): LACC1 KRTAP13-3 CAPZA1 IL17D KCNK16 C1QA NR2F1 ZC3H14 CCDC15 SUMO4 ARMC9 PPP1R14D PNPLA5 VGF SPAG11A
Column: NIHMS1607577-supplement-2.xlsx-Supplementary_Table_5f_TCGA_Del-Unnamed_116
Caption: Kampala. Of these, 118 comprised our discovery cohort and 89 comprised our extension cohort (**Supplementary Tables 1**)

Genes (12): RIN3 C6orf120 VIPR2 TGFBI EFHD1 C1QB PUS3 MPHOSPH8 TTBK1 HDIP1 KRTAP23-1 CAPZB
Column: NIHMS1607577-supplement-2.xlsx-Supplementary_Table_5f_TCGA_Del-Unnamed_117
Caption: Kampala. Of these, 118 comprised our discovery cohort and 89 comprised our extension cohort (**Supplementary Tables 1**)

Genes (14): ZAN SOHLH2 SPHKAP HAUS2 MFRP HNRNPA1L2 SAMD5 C1QC DGLUCY PAQR8 CDPF1 THBS4 CASP9 KRTAP6-1
Column: NIHMS1607577-supplement-2.xlsx-Supplementary_Table_5f_TCGA_Del-Unnamed_118
Caption: Kampala. Of these, 118 comprised our discovery cohort and 89 comprised our extension cohort (**Supplementary Tables 1**)

Genes (12): JAM3 RMDN3 SLC19A3 C4BPA TMEM121 ENOX1 CASQ1 UBE2B WNT2 RRP36 IYD KRTAP6-2
Column: NIHMS1607577-supplement-2.xlsx-Supplementary_Table_5f_TCGA_Del-Unnamed_119
Caption: Kampala. Of these, 118 comprised our discovery cohort and 89 comprised our extension cohort (**Supplementary Tables 1**)

Genes (14): XRCC2 TMPRSS13 KCNK17 ILKAP VDAC1 DEFA1B CASQ2 KRTAP6-3 DNAJC17 RCBTB1 B3GLCT WBP2NL AMN C4BPB
Column: NIHMS1607577-supplement-2.xlsx-Supplementary_Table_5f_TCGA_Del-Unnamed_120
Caption: Kampala. Of these, 118 comprised our discovery cohort and 89 comprised our extension cohort (**Supplementary Tables 1**)

Genes (13): RUNX3 ZNF3 POLR3H ITM2C KIRREL3 C8A IFI27L2 MNS1 KRTAP19-2 PSPC1 ABCC10 XRCC4 DGKH
Column: NIHMS1607577-supplement-2.xlsx-Supplementary_Table_5f_TCGA_Del-Unnamed_121
Caption: Kampala. Of these, 118 comprised our discovery cohort and 89 comprised our extension cohort (**Supplementary Tables 1**)

Genes (14): ZKSCAN1 CD1A KRTAP19-3 FAM90A19 SERHL2 MYO5C NUDT15 CCDC122 C8B RHBDD1 SETD3 KLC4 ST8SIA4 BUD13
Column: NIHMS1607577-supplement-2.xlsx-Supplementary_Table_5f_TCGA_Del-Unnamed_122
Caption: Kampala. Of these, 118 comprised our discovery cohort and 89 comprised our extension cohort (**Supplementary Tables 1**)

Genes (14): ATOSA TMEM25 ZSCAN21 COA8 KRTAP19-4 CA6 GPALPP1 MLIP REEP5 ING5 STOML3 GTF2H5 ZNF705D CD1B
Column: NIHMS1607577-supplement-2.xlsx-Supplementary_Table_5f_TCGA_Del-Unnamed_123
Caption: Kampala. Of these, 118 comprised our discovery cohort and 89 comprised our extension cohort (**Supplementary Tables 1**)

Genes (11): PAK6 ATP5MGL ZYX HHIPL1 TJAP1 RPUSD4 KRTAP19-5 SERF1A CACNA1E CD1C TNFRSF19
Column: NIHMS1607577-supplement-2.xlsx-Supplementary_Table_5f_TCGA_Del-Unnamed_124
Caption: Kampala. Of these, 118 comprised our discovery cohort and 89 comprised our extension cohort (**Supplementary Tables 1**)

Genes (13): CACNA1S GON7 FYRD1 ERICH6B IL17F DNER KRTAP19-6 ENC1 DTWD1 ZNF705G SUPT20H CD1D ST7
Column: NIHMS1607577-supplement-2.xlsx-Supplementary_Table_5f_TCGA_Del-Unnamed_125
Caption: Kampala. Of these, 118 comprised our discovery cohort and 89 comprised our extension cohort (**Supplementary Tables 1**)

Genes (12): B3GNT7 ARHGEF5 KRTAP19-7 UBASH3B AP3B1 CPAP CBY2 CAPN2 KNL1 FAM181A EFHC1 CD1E
Column: NIHMS1607577-supplement-2.xlsx-Supplementary_Table_5f_TCGA_Del-Unnamed_126
Caption: Kampala. Of these, 118 comprised our discovery cohort and 89 comprised our extension cohort (**Supplementary Tables 1**)

Genes (13): PDLIM4 STARD9 BTBD6 SP140L THSD1 ZNF212 CD2 BTBD9 SMIM45 DLEU7 GLB1L2 CAPZA1 KRTAP20-1
Column: NIHMS1607577-supplement-2.xlsx-Supplementary_Table_5f_TCGA_Del-Unnamed_127
Caption: Kampala. Of these, 118 comprised our discovery cohort and 89 comprised our extension cohort (**Supplementary Tables 1**)

Genes (12): MOGAT1 CD247 FAM124A ZNF282 EFCAB11 FOXP4 PLPP1 CAPZB VPS18 RNF17 KRTAP20-2 ESAM
Column: NIHMS1607577-supplement-2.xlsx-Supplementary_Table_5f_TCGA_Del-Unnamed_128
Caption: Kampala. Of these, 118 comprised our discovery cohort and 89 comprised our extension cohort (**Supplementary Tables 1**)

Genes (11): VPS26B KRTAP21-1 AGAP1 CASP9 CUL1 CYSLTR2 PDE8B SQOR KLHDC3 CD5L EXOC3L4
Column: NIHMS1607577-supplement-2.xlsx-Supplementary_Table_5f_TCGA_Del-Unnamed_129
Caption: Kampala. Of these, 118 comprised our discovery cohort and 89 comprised our extension cohort (**Supplementary Tables 1**)

Genes (12): GLB1L3 ZNF106 CASQ1 P4HA2 TMEM242 TAF8 TRIM24 TWIST2 KRTAP21-2 SPRYD7 WDR20 TNFRSF8
Column: NIHMS1607577-supplement-2.xlsx-Supplementary_Table_5f_TCGA_Del-Unnamed_130
Caption: Kampala. Of these, 118 comprised our discovery cohort and 89 comprised our extension cohort (**Supplementary Tables 1**)

Genes (13): CD34 TP53TG3C COG6 TIRAP RFX7 AHNAK2 KRTAP22-1 C6orf141 CASQ2 HSPB3 MGAM SLC25A30 DIS3L2
Column: NIHMS1607577-supplement-2.xlsx-Supplementary_Table_5f_TCGA_Del-Unnamed_131
Caption: Kampala. Of these, 118 comprised our discovery cohort and 89 comprised our extension cohort (**Supplementary Tables 1**)

Genes (11): XPO4 WASL KRTAP20-3 TRMT61A RUNX3 C1QTNF5 CD48 NEU4 PTCRA ATG12 AFG2B
Column: NIHMS1607577-supplement-2.xlsx-Supplementary_Table_5f_TCGA_Del-Unnamed_132
Caption: Kampala. Of these, 118 comprised our discovery cohort and 89 comprised our extension cohort (**Supplementary Tables 1**)

Genes (12): MRPL57 CHAC1 CD1A DEFB4B SIAH3 CD53 AP1S3 NREP PANX3 DRC5 PLOD3 TDRD9
Column: NIHMS1607577-supplement-2.xlsx-Supplementary_Table_5f_TCGA_Del-Unnamed_133
Caption: Kampala. Of these, 118 comprised our discovery cohort and 89 comprised our extension cohort (**Supplementary Tables 1**)

Genes (10): NAA16 APOA5 SLTM CD58 KCNRG KHDRBS2 SGPP2 DGKI CD1B ANKRD9
Column: NIHMS1607577-supplement-2.xlsx-Supplementary_Table_5f_TCGA_Del-Unnamed_134
Caption: Kampala. Of these, 118 comprised our discovery cohort and 89 comprised our extension cohort (**Supplementary Tables 1**)

Genes (13): AK7 AP4M1 HOMER1 IL17REL RNASEH2B TMEM272 BEND6 SPATA3 TP53TG3B CD1C ATP8B4 TMEM45B CDA
Column: NIHMS1607577-supplement-2.xlsx-Supplementary_Table_5f_TCGA_Del-Unnamed_135
Caption: Kampala. Of these, 118 comprised our discovery cohort and 89 comprised our extension cohort (**Supplementary Tables 1**)

Genes (11): DHRS12 CD1D FREM2 ATP6V1F FBXO36 GSTA5 CDK11B JAML IFI27L1 MYOT WDR76
Column: NIHMS1607577-supplement-2.xlsx-Supplementary_Table_5f_TCGA_Del-Unnamed_136
Caption: Kampala. Of these, 118 comprised our discovery cohort and 89 comprised our extension cohort (**Supplementary Tables 1**)

Genes (11): MTERF4 NEK5 CD1E TTC36 OPN5 RUBCNL SCAMP1 TMEM62 ASIC3 CDC20 CLBA1
Column: NIHMS1607577-supplement-2.xlsx-Supplementary_Table_5f_TCGA_Del-Unnamed_137
Caption: Kampala. Of these, 118 comprised our discovery cohort and 89 comprised our extension cohort (**Supplementary Tables 1**)

Genes (11): CDC42 SEMA6D UBE2F PMPCB ADGRF4 PATE1 CD2 KRTAP26-1 PROSER1 PLD4 CXCL14
Column: NIHMS1607577-supplement-2.xlsx-Supplementary_Table_5f_TCGA_Del-Unnamed_138
Caption: Kampala. Of these, 118 comprised our discovery cohort and 89 comprised our extension cohort (**Supplementary Tables 1**)

Genes (11): OTOS ADAMTS15 MACROH2A1 ADGRF5 ADSS1 CDKN2C KCTD4 PDIA4 SPG11 TDRD3 CD247
Column: NIHMS1607577-supplement-2.xlsx-Supplementary_Table_5f_TCGA_Del-Unnamed_139
Caption: Kampala. Of these, 118 comprised our discovery cohort and 89 comprised our extension cohort (**Supplementary Tables 1**)

Genes (11): ELL3 MPZL3 CDADC1 UBE3C COPS9 TTC8 CD5L TDRD6 NHLRC3 DENND6B CD52
Column: NIHMS1607577-supplement-2.xlsx-Supplementary_Table_5f_TCGA_Del-Unnamed_140
Caption: Kampala. Of these, 118 comprised our discovery cohort and 89 comprised our extension cohort (**Supplementary Tables 1**)

Genes (11): SPATS1 PIM3 CARTPT FAM131B OR6B3 TNFRSF8 TC2N CENPF CAB39L SERP2 POLR2M
Column: NIHMS1607577-supplement-2.xlsx-Supplementary_Table_5f_TCGA_Del-Unnamed_141
Caption: Kampala. Of these, 118 comprised our discovery cohort and 89 comprised our extension cohort (**Supplementary Tables 1**)

Genes (10): SNCAIP COXFA4L3 SHISA8 RCC1 HYLS1 SERTM1 DOCK4 CD34 SLC24A4 DIAPH3
Column: NIHMS1607577-supplement-2.xlsx-Supplementary_Table_5f_TCGA_Del-Unnamed_142
Caption: Kampala. Of these, 118 comprised our discovery cohort and 89 comprised our extension cohort (**Supplementary Tables 1**)

Genes (10): CDIN1 SKIC3 CHI3L1 TCAF1 CCDC70 CD48 RSPH9 TMEM218 SLC25A29 CIMAP1B
Column: NIHMS1607577-supplement-2.xlsx-Supplementary_Table_5f_TCGA_Del-Unnamed_143
Caption: Kampala. Of these, 118 comprised our discovery cohort and 89 comprised our extension cohort (**Supplementary Tables 1**)

Genes (10): PRR5-ARHGAP8 DEGS2 SLC37A2 SPPL2A CD53 COG3 LRRC73 ZFYVE16 CHI3L2 DNAJB6
Column: NIHMS1607577-supplement-2.xlsx-Supplementary_Table_5f_TCGA_Del-Unnamed_144
Caption: Kampala. Of these, 118 comprised our discovery cohort and 89 comprised our extension cohort (**Supplementary Tables 1**)

Genes (9): CD58 SETDB2 OR8B12 ZFYVE19 KRTAP24-1 PJA2 CHIT1 ABCF2 SYCE3
Column: NIHMS1607577-supplement-2.xlsx-Supplementary_Table_5f_TCGA_Del-Unnamed_145
Caption: Kampala. Of these, 118 comprised our discovery cohort and 89 comprised our extension cohort (**Supplementary Tables 1**)

Genes (9): MUC12 KRTAP27-1 CDA KATNAL1 SLC16A14 OR8G5 CHRNB2 CGNL1 DDX46
Column: NIHMS1607577-supplement-2.xlsx-Supplementary_Table_5f_TCGA_Del-Unnamed_146
Caption: Kampala. Of these, 118 comprised our discovery cohort and 89 comprised our extension cohort (**Supplementary Tables 1**)

Genes (9): GSC EDIL3 OR10G8 CKS1B NAMPT CDK11B KBTBD7 FRMD5 OARD1
Column: NIHMS1607577-supplement-2.xlsx-Supplementary_Table_5f_TCGA_Del-Unnamed_147
Caption: Kampala. Of these, 118 comprised our discovery cohort and 89 comprised our extension cohort (**Supplementary Tables 1**)

Genes (11): RASA4 CLCA1 CDC20 OR10G9 ALG11 CERT1 KIF6 EBPL SERPINA12 DISP2 KRTAP19-8
Column: NIHMS1607577-supplement-2.xlsx-Supplementary_Table_5f_TCGA_Del-Unnamed_148
Caption: Kampala. Of these, 118 comprised our discovery cohort and 89 comprised our extension cohort (**Supplementary Tables 1**)

Genes (9): SACK1B RAD50 OR10S1 CCDC32 AASS MEDAG CLCN6 PRIMA1 CDC42
Column: NIHMS1607577-supplement-2.xlsx-Supplementary_Table_5f_TCGA_Del-Unnamed_149
Caption: Kampala. Of these, 118 comprised our discovery cohort and 89 comprised our extension cohort (**Supplementary Tables 1**)

Genes (9): TTC7B LHFPL2 OR6T1 LRRC17 KNSTRN CLCNKA ZAR1L CDKN2C KBTBD6
Column: NIHMS1607577-supplement-2.xlsx-Supplementary_Table_5f_TCGA_Del-Unnamed_150
Caption: Kampala. Of these, 118 comprised our discovery cohort and 89 comprised our extension cohort (**Supplementary Tables 1**)

Genes (12): OR4D5 POP7 CWC27 STARD13 CLCNKB TTL CD52 SYNE3 BMF TSPO2 KRTAP25-1 DAW1
Column: NIHMS1607577-supplement-2.xlsx-Supplementary_Table_5f_TCGA_Del-Unnamed_151
Caption: Kampala. Of these, 118 comprised our discovery cohort and 89 comprised our extension cohort (**Supplementary Tables 1**)

Genes (11): SHF FAM3C N4BP2L1 CCNO TEX44 SERPINE3 UNC5CL TBCEL CENPF CLK2 EML5
Column: NIHMS1607577-supplement-2.xlsx-Supplementary_Table_5f_TCGA_Del-Unnamed_152
Caption: Kampala. Of these, 118 comprised our discovery cohort and 89 comprised our extension cohort (**Supplementary Tables 1**)

Genes (9): TPTE2 DEFB110 RCC1 PLK3 COG5 DUOXA1 NSA2 TIGD1 TLCD5
Column: NIHMS1607577-supplement-2.xlsx-Supplementary_Table_5f_TCGA_Del-Unnamed_153
Caption: Kampala. Of these, 118 comprised our discovery cohort and 89 comprised our extension cohort (**Supplementary Tables 1**)

Genes (10): SPATA19 CHI3L1 CNN3 EPSTI1 LDHAL6B ZNHIT1 DEFB112 NUDT14 FST KRTAP20-4
Column: NIHMS1607577-supplement-2.xlsx-Supplementary_Table_5f_TCGA_Del-Unnamed_154
Caption: Kampala. Of these, 118 comprised our discovery cohort and 89 comprised our extension cohort (**Supplementary Tables 1**)

Genes (12): CHST14 KRTAP22-2 POLR3G C2orf72 SH2B2 CNR2 ARL11 DEFB113 HEPACAM CCDC197 CHI3L2 CCDC169
Column: NIHMS1607577-supplement-2.xlsx-Supplementary_Table_5f_TCGA_Del-Unnamed_155
Caption: Kampala. Of these, 118 comprised our discovery cohort and 89 comprised our extension cohort (**Supplementary Tables 1**)

Genes (11): DEFB114 OAF PLK2 KRTAP21-3 STAG3 SERPINA11 CHIT1 COL8A2 WDFY2 GOLM2 PRR20B
Column: NIHMS1607577-supplement-2.xlsx-Supplementary_Table_5f_TCGA_Del-Unnamed_156
Caption: Kampala. Of these, 118 comprised our discovery cohort and 89 comprised our extension cohort (**Supplementary Tables 1**)

Genes (9): IQGAP2 FASTK DUSP28 MDGA1 CHML PRR20C TGM7 RNF214 COL9A2
Column: NIHMS1607577-supplement-2.xlsx-Supplementary_Table_5f_TCGA_Del-Unnamed_157
Caption: Kampala. Of these, 118 comprised our discovery cohort and 89 comprised our extension cohort (**Supplementary Tables 1**)

Genes (8): COL11A1 ESPNL SEC24A ADGRF1 COPS6 CATSPER2 PRR20D LYST
Column: NIHMS1607577-supplement-2.xlsx-Supplementary_Table_5f_TCGA_Del-Unnamed_158
Caption: Kampala. Of these, 118 comprised our discovery cohort and 89 comprised our extension cohort (**Supplementary Tables 1**)

Genes (9): BCL9L DUS4L LEO1 PRR20E MRPS30 CHRM3 TREML4 COL16A1 CSNK1A1L
Column: NIHMS1607577-supplement-2.xlsx-Supplementary_Table_5f_TCGA_Del-Unnamed_159
Caption: Kampala. Of these, 118 comprised our discovery cohort and 89 comprised our extension cohort (**Supplementary Tables 1**)

Genes (8): FOXR1 HNRNPA0 RXFP2 RPL7L1 ZNF277 CHRNB2 COPA PLA2G4E
Column: NIHMS1607577-supplement-2.xlsx-Supplementary_Table_5f_TCGA_Del-Unnamed_160
Caption: Kampala. Of these, 118 comprised our discovery cohort and 89 comprised our extension cohort (**Supplementary Tables 1**)

Genes (9): SMN1 DRC12 CORT ABCB8 TRIM69 TREML1 RBM44 TEX26 CKS1B
Column: NIHMS1607577-supplement-2.xlsx-Supplementary_Table_5f_TCGA_Del-Unnamed_161
Caption: Kampala. Of these, 118 comprised our discovery cohort and 89 comprised our extension cohort (**Supplementary Tables 1**)

Genes (8): CPT2 TFEC CLCA1 SLC25A47 PRR20A OR8D1 AQP12A TERB2
Column: NIHMS1607577-supplement-2.xlsx-Supplementary_Table_5f_TCGA_Del-Unnamed_162
Caption: Kampala. Of these, 118 comprised our discovery cohort and 89 comprised our extension cohort (**Supplementary Tables 1**)

Genes (8): CR1 CLCN6 SLC35B2 LAMB4 ESM1 KLHL30 FAM216B OR8D2
Column: NIHMS1607577-supplement-2.xlsx-Supplementary_Table_5f_TCGA_Del-Unnamed_163
Caption: Kampala. Of these, 118 comprised our discovery cohort and 89 comprised our extension cohort (**Supplementary Tables 1**)

Genes (9): OR8B4 LACC1 KIF3A CLCNKA FAM81A CR1L CEP170B SNORC PAXIP1
Column: NIHMS1607577-supplement-2.xlsx-Supplementary_Table_5f_TCGA_Del-Unnamed_164
Caption: Kampala. Of these, 118 comprised our discovery cohort and 89 comprised our extension cohort (**Supplementary Tables 1**)

Genes (8): CR2 ADAMTS6 KLHDC10 TEDC1 CLCNKB OR6B2 GLYATL3 GCOM1
Column: NIHMS1607577-supplement-2.xlsx-Supplementary_Table_5f_TCGA_Del-Unnamed_165
Caption: Kampala. Of these, 118 comprised our discovery cohort and 89 comprised our extension cohort (**Supplementary Tables 1**)

Genes (7): ASB18 GFRAL CLK2 RHOBTB3 CRABP2 CCDC85C HNRNPA1L2
Column: NIHMS1607577-supplement-2.xlsx-Supplementary_Table_5f_TCGA_Del-Unnamed_166
Caption: Kampala. Of these, 118 comprised our discovery cohort and 89 comprised our extension cohort (**Supplementary Tables 1**)

Genes (8): CENATAC CRYZ SERPINA9 AHCYL2 CRIP3 B3GLCT SV2C CNN3
Column: NIHMS1607577-supplement-2.xlsx-Supplementary_Table_5f_TCGA_Del-Unnamed_168
Caption: Kampala. Of these, 118 comprised our discovery cohort and 89 comprised our extension cohort (**Supplementary Tables 1**)

Genes (8): CSF1 TMEM225 CNR2 FSTL4 TMCO5A DGKH KLHL31 TNPO3
Column: NIHMS1607577-supplement-2.xlsx-Supplementary_Table_5f_TCGA_Del-Unnamed_169
Caption: Kampala. Of these, 118 comprised our discovery cohort and 89 comprised our extension cohort (**Supplementary Tables 1**)

Genes (7): OR8D4 COL8A2 MRPS27 CCDC122 CSF3R ZSCAN29 HYAL4
Column: NIHMS1607577-supplement-2.xlsx-Supplementary_Table_5f_TCGA_Del-Unnamed_170
Caption: Kampala. Of these, 118 comprised our discovery cohort and 89 comprised our extension cohort (**Supplementary Tables 1**)

Genes (8): CSRP1 PRR21 COL9A2 STOML3 SEPTIN8 TSPAN12 COX8C TTBK2
Column: NIHMS1607577-supplement-2.xlsx-Supplementary_Table_5f_TCGA_Del-Unnamed_171
Caption: Kampala. Of these, 118 comprised our discovery cohort and 89 comprised our extension cohort (**Supplementary Tables 1**)

Genes (8): CLEC5A BSX PEX39 CDAN1 COL11A1 CTBS ASPG PPIP5K2
Column: NIHMS1607577-supplement-2.xlsx-Supplementary_Table_5f_TCGA_Del-Unnamed_172
Caption: Kampala. Of these, 118 comprised our discovery cohort and 89 comprised our extension cohort (**Supplementary Tables 1**)

Genes (10): MKRN1 AMER2 CTH CCDC169-SOHLH2 TMEM151B PRSS56 OR6X1 COL16A1 ACSL6 STRC
Column: NIHMS1607577-supplement-2.xlsx-Supplementary_Table_5f_TCGA_Del-Unnamed_173
Caption: Kampala. Of these, 118 comprised our discovery cohort and 89 comprised our extension cohort (**Supplementary Tables 1**)

Genes (8): OR6M1 COPA AQP12B CTPS1 CLDN15 USP12 JADE2 DNAAF4
Column: NIHMS1607577-supplement-2.xlsx-Supplementary_Table_5f_TCGA_Del-Unnamed_174
Caption: Kampala. Of these, 118 comprised our discovery cohort and 89 comprised our extension cohort (**Supplementary Tables 1**)

Genes (8): PTCHD4 PPWD1 CTSE POT1 OR10G4 RTL1 MTIF3 CORT
Column: NIHMS1607577-supplement-2.xlsx-Supplementary_Table_5f_TCGA_Del-Unnamed_175
Caption: Kampala. Of these, 118 comprised our discovery cohort and 89 comprised our extension cohort (**Supplementary Tables 1**)

Genes (8): OTP CNTNAP2 TMEM179 CPT2 GSX1 SPRED1 CTSK OR10G7
Column: NIHMS1607577-supplement-2.xlsx-Supplementary_Table_5f_TCGA_Del-Unnamed_176
Caption: Kampala. Of these, 118 comprised our discovery cohort and 89 comprised our extension cohort (**Supplementary Tables 1**)

Paper: PMC7498180 (part 9 of 10)
